Paper: PMC10352595 (part 6 of 8)
Gene lists read by software from the paper's tables and supplementary files (Rummagene). Names were converted to human gene symbols, whatever the organism studied; row order is not kept.

Column: CTM2-13-e1310-s002.xlsx-Intestine-Unnamed_7
Caption: Supporting Information  Click here for additional data file
Genes (1655): AKR1C3 TUBA1A SIGLEC10 CHGB STX6 SRPX TSPAN13 PCSK1N SGO1 RSAD2 F13A1 IL13 KLRD1 SACK1D KAT8 RPL31 CCL3L3 CD160 RRS1 CDCA7 CCL4 DKK3 REG1A PROM1 SYT11 MS4A3 SH2D1A PIRT TARS3 RAI2 ANKS1B CADPS HBA1 YPEL2 SPINK1 FLNA GPBAR1 A1CF MUC13 PCDH7 LCN2 APOBEC3A LRG1 NRK HIGD1B LAMA4 CDH5 HMOX1 ENG CDKN3 H3-3B KIF21A SLC13A1 TSGA10 PANK4 DMTN RPS14 IFT56 TCL1A ROBO4 CPM HBEGF MAP2K3 ADM LIPA FEN1 TYROBP CD1C CD247 TUBB TRIP13 EEF1AKMT3 HAND2 DEPDC1 GSTZ1 CYP2B6 CFP PLD4 AREG IGF2R NTAQ1 SCN9A RND3 SIPA1L2 ALPI PTGER4 MELTF TMEM181 CD4 FXYD6 ADGRL4 C1orf54 HAO2 ERO1B MATK FANCB DGKH GCLC COL6A3 NRP1 FLT1 PPP2R5B SLC35F6 THBD CNTNAP1 CSF1R HBA2 CXCL10 NBEA CARTPT ZNF700 DEFA3 TDO2 COL24A1 MKI67 CST7 BAG2 C11orf96 DUSP2 WDR24 NTNG1 BCAN RELB VSIG4 IGFBP3 ALDOB ALAS2 LILRA5 CENPF PTTG1 EOGT UTP3 AKR7L TM4SF20 STX11 CADM3 QSER1 MET ZNF345 S1PR3 SHPK EFEMP1 COQ10B CD9 RGS5 RGN SPSB1 RPL21 FABP4 PENK ACACA CAV1 MLN STAB1 PGAP4 PARN ZNRF3 UCP2 EDN3 PCOLCE CADM1 ZNF578 POLR1F CXCR6 ALOX5 H2BC9 MIS18A NUAK2 IGFBP5 KLF4 CLEC14A MUC3A TMEM59L NID1 RPH3AL LAT2 CCNP XAF1 SH3PXD2B LBX2 C1orf50 RARRES1 PPM1M DUSP4 ZC3H12A OLFM3 PGM2 EFNB1 TM4SF4 MARK2 NSG1 DIRAS3 C3AR1 CHRM3 PXDN CDH19 APOD COL4A1 GSTA2 WDFY4 C1QB CCNB1 WNT2B TBX3 ACE2 HLA-DRB1 CLMN CD63 COL14A1 HP ARHGEF26 NAALADL1 UPK3A RAB33B PTAFR FUCA1 TNFAIP6 CLEC4A IDS MAP1B FBLN2 SNURF TYMS CCL2 IL4I1 TMEFF2 RPL23 TBC1D13 RNF220 GPATCH11 TTR PLN SIGLEC12 BOC NREP RASD1 FZD1 EPS8L1 PDGFRL PRRX1 GC LIMD2 CDKL5 HCK THUMPD1 H2AX HID1 RAB21 BCL10 OR51E1 CEACAM5 CCN1 DIPK2B GAP43 MICU3 KCNMA1 WDR47 PAX4 IGFLR1 CLDN3 AGR3 OSBPL1A KIF23 NR0B2 TCF4 ELF3 TROAP CNR1 CCL21 STC1 FAM162B ZNF569 FAXDC2 CTSD BUB1B PRSS12 NR2C2 CD79A CDC20 PRR14 GABRB2 CDH13 FPR1 COLEC12 RNPEP CCL4L2 SYNJ1 PLB1 LYPD3 C17orf78 NUP205 JMJD4 FAM110A FTH1 REM1 DIXDC1 QTRT1 BAG3 PTPRE ARL6IP1 TM4SF1 UCK1 C3 PLP1 EREG TMEM37 EFL1 GZMA CXCL2 N4BP1 PIK3R1 DIP2C MSLN SNTB1 PLEKHS1 RPL27A KRT19 REG1B SNX20 GDF15 C12orf60 CREM KDR SLC45A3 CR1 GNG3 PPIL1 PHLDA2 KANK3 PRSS23 CYP4F12 F2RL1 SOD2 HLA-DQB1 NFKBIA RWDD2A VWF BYSL MSH3 MTTP TASP1 RAMP3 CTSV APOC3 SMYD2 SULT2A1 DEFA6 GPM6B KIAA0586 PKD2L1 BCL11B CMPK2 PDGFRA ECSCR MAL PDF TUBA1B CCHCR1 SNORC FSD1L CSTA SLC35F1 KIF20A TAC1 AP1M2 APOBEC3G HAPLN1 CRACR2A GYPB DYNLL2 FCGR3A STRBP SLC5A9 PLEKHG6 PXMP2 RPS18 SOX10 CBLN2 CALCRL DPT CYP2W1 FOXA3 ZNF33A TK1 RNASE6 PCDH17 SLC16A2 IRF8 PDCD1 PHOX2B HSPB6 TSPAN7 RPLP1 GYPA NHS IRAG1 LST1 NR4A3 PYY TMEM88 CCDC146 GCHFR JAML ADGRA3 CEACAM6 MAB21L1 IFIT2 UCHL1 COL15A1 CCN2 CHGA PGM2L1 SCAMP5 ASCL1 NFIA LMOD1 ITGAX ATP1A2 CCR7 INA CCRL2 CSGALNACT2 AMOTL1 ATF3 RPL32 GSTA1 COXFA4L2 TMSB10 PLVAP FABP2 RGMB ALDOC SCHIP1 PRND CENPL IL22RA2 IL1RN CPAP CXCR4 VPREB3 CD3D MSR1 GALE EAF2 HSPA12B IL22RA1 TPSAB1 HMGCS2 SDCBP2 CD36 SMTN GIMAP7 ADAM28 PPP1R3C CHI3L2 CCNG2 MRC1 RPS29 TINAGL1 SNX16 ADGRF5 SIK2 AFG2B EGFL6 FBXO2 LUM RC3H1 MDFIC GDNF PIM2 ABCB10 CSF2RA NCAM2 CD33 OVOL1 EMP1 ELN CH25H COL1A2 MEX3B NUSAP1 CSRP2 SNF8 CD83 IL2RB BCL11A TACR2 SLC27A3 PTX3 DHDDS C1orf162 OGN TUBB2B RASSF5 SLC13A2 POLD4 AFP RAB3B IER3 NRCAM ZNF621 CTSC AADAC FBXO36 KRT20 STXBP1 ZC3H3 ISG15 CASZ1 CDK12 RNASET2 JAG1 MT1G FGF13 MROH8 CCNA2 H2BC11 CTSE ZNF503 MYL11 HERC5 ADH1C LTBP1 SPANXN3 TNNI2 IL1B SULT1E1 POSTN PPP1R35 DUSP5 ARL17B CAPN5 AMOTL2 KPNA2 HLA-DPB1 MAP3K7CL ADIRF VPREB1 CPVL HCN3 AKR1B10 CKB BIRC5 ZFAND2A KCNMB2 PGM5 APLNR NFYA MAOA CDHR2 SCT PIK3AP1 SP140 PCLAF NLRP3 RPL34 S100A14 RAD54L2 REP15 TMEM200A S100G IL17B MS4A6A BMP4 BATF3 COL2A1 MAPK8IP2 BLM RPL13 ICOS C1QTNF7 NNAT PRKCB ZNF587B DDHD2 TRIM16 CAVIN1 SPP1 CFL1 PSRC1 AXL ADH1B PLA2G2A FRMD4A HBB LIMS2 S100A8 HOXD8 THY1 SFRP2 KCNJ13 CDH6 PAX5 SH2D4A ITLN2 GUCA2A RPS19 RAB29 BTNL9 CLEC10A VTN IL40 APLP1 ACVR1C SEL1L3 HSPA6 EGR1 HCAR3 TPT1 ASPN CSF2 CENPU FOLH1 FFAR2 LGI4 GAL PLAC8 PRXL2C ARSJ SLC6A20 RBP2 SAMHD1 RPS6 LILRB5 PLEC LBH CKS2 CD180 EEPD1 NFIB LGR5 TOP2A LCP1 WARS1 C5AR1 ETFBKMT OGDHL SEMA6D TFPI2 FZD2 CD40LG CYP3A4 AFAP1L1 RBBP9 TIE1 APPBP2 KCNN3 NPL RPS27A CST3 CTSG AP4E1 DOP1B CPA2 TPM2 RTN1 ABHD6 S100A9 DRAXIN ATP7B TMEM106A MCM4 RGS16 AZGP1 CPNE4 TVP23A MME LILRB2 SLC2A3 FMO1 AMPD3 SLC37A4 B2M FLT4 EPB41L4B MYL6 VIM DENND4C SPTY2D1 MT-ND3 CD8A BCAS1 HOXB7 CXCL8 CD163L1 ACTG2 MIEF1 FABP6 CDCA3 MYH11 DMTF1 SPINK4 TPD52L1 SELENOP RBP4 PLAT ACSL5 LAPTM5 SGCD UGT2B7 MT1H TRMU CXCL14 CRABP2 IGFBP2 GPNMB DDX60L SYNM SLC28A2 KCNA5 MS4A7 DPYSL3 GLA FHIT RNF19B CHSY1 TPM1 TAGLN3 TPP1 PLA2R1 KDF1 MT1X STX1A TSPAN8 P2RX1 PCDH12 LAMC2 IFI6 LCN15 KIFC1 HES1 PMAIP1 HNF1A CRIM1 FNDC3A BTC WRNIP1 DPP6 DSEL HBG2 LSP1 GEM MMRN1 TRPV1 TAGLN CD93 HSPA1B DLX1 ARPC1B DLL1 KIF5A SOSTDC1 SH3RF3 MXRA5 EVI2B CLEC11A CALB2 ZCWPW1 G0S2 KIF3A KLF11 CD96 GJA1 ENDOD1 OXER1 TIGIT CD14 LAMA3 UBTD1 HABP4 SERPINB2 C5orf22 VNN2 CALD1 NDC1 ASB2 SLC7A8 NPY1R ZNF804A TNFRSF12A HLA-DQA2 NRXN1 MMP12 MAP3K11 ADAMTS14 SYT1 RHBDF2 CBX7 AHSP KCNJ8 ARFGEF3 GUCA2B GNLY MAP4K2 C14orf132 ALDH1A1 KATNB1 FSTL1 CTHRC1 ENPP3 HRH1 CCL25 SHISA3 NEU1 FGL2 ANO6 ZNF473 TMEM255B FABP3 TMT1B MAD2L1 PTPRD ANGEL1 MED20 ZNF443 KLRB1 CA13 ZNF714 A2M GPR84 ISX CRIP2 SOCS1 BATF2 NDRG4 HRC ALOX5AP MFAP5 SLC18A2 CD7 CLEC7A CLEC9A MYO1F SEC31B ARRB1 LYZ IL17A COL9A1 DNER CLC EDN1 CCND3 LCA5 PI15 ABCC9 CA7 PYGO1 FOS RAC2 PODXL MRGPRF THAP10 FAM124A ADAMTS5 PECAM1 AOC3 CD53 HMGB2 HLA-DRA SAMD9L OSM CTSB ZCCHC12 KHK BRF1 HAS1 CTSS ANXA13 NDC80 AURKB IL23A SLC43A3 COG8 SLAMF1 CETP UBE2C RIPOR2 ZFYVE27 RIMS3 SLC2A2 APOB CCL3 RPL30 RCAN2 LAIR2 SECISBP2 SLC12A2 TIMP3 SH2D6 KDELR3 GALNT8 FRZB FOLR2 CTSA CYP26B1 BEX1 RPS3A MT-CO2 NECAB3 ALPL MGP H2AZ1 BGN SSTR2 KCTD12 MFAP4 TMEM190 KHDRBS1 RGS13 IL6 COL4A6 GNG11 SYP ULBP2 FRMD3 CYSRT1 CHDH CCL11 PCDHB6 LPGAT1 SIGLEC1 KDM6B CALHM6 FGB KCNK2 BDH1 GPR34 XCL1 LARP1B VPS26B LARGE1 ZSWIM6 EHF BICD2 CDH2 SI MKX FOXP2 PCNA CD72 RPS15 ARL14 BTG2 ME1 ATP8B2 C6 EMCN KREMEN1 CLDN23 AKT3 PIGA MT-ND2 FHL1 STUM REEP2 TDP2 SLC7A6OS RAD51 RPL3 PRRG4 CTU2 RETN DOCK11 JCHAIN MAN2B1 FBXW4 LITAF MGST1 EGR2 CXCL11 SLCO4C1 COL5A3 PLA2G7 SHISA4 SYNPO2 TMIGD1 MAL2 NUDT10 SLC46A3 SFRP1 OSR1 ENPP2 CAMK1D SPARCL1 ECPAS SNX22 PCK1 FKBP4 SNAP25 KLF6 EMC1 SH2D2A CCK ASF1B DHX33 CHML TNC HECA GEMIN8 GHRL PIP4K2A IL33 MPEG1 FLRT2 CFAP65 SCUBE2 TGFBI CNN3 PIMREG FEZ1 HPGDS CDHR3 TBC1D4 ADRB3 CCL20 SLPI ZMYND11 CITED4 CPE NPY TEK FMNL3 MARS2 AGR2 DENND6B SECTM1 TRAT1 XCL2 EVI2A TONSL GCNT3 ADAM12 DIABLO FRAT1 FNDC1 VNN1 STMN1 CTLA4 PAX6 DCBLD1 IL11RA GPR183 KCNAB1 CKAP2 HLA-DQA1 VSTM4 TRAPPC8 ADAMDEC1 CYBB COL12A1 APOA1 SNX2 CCL5 ARHGDIB INSIG1 NHLRC3 ZNF333 FCGBP TFB2M FMN1 IL10RA PROX1 DNAH14 H2AC20 RUFY3 CLDN4 CENPM DKK1 ZNF273 EDNRA SLIT2 NOS1 TMSB15A LYRM1 GJC1 TRMT10A PLEKHA6 C1QC NKG7 CD79B USPL1 CHORDC1 MEF2C LTF TMEM91 GLE1 MYL9 CMTM8 SMPDL3B HOXB3 FCRL2 BCHE CD69 CXCL1 NTS DEPP1 DCBLD2 POLE MT1F NKD1 MPO HOXB5 CFTR VMO1 FDCSP ASPHD1 IGLL1 RAB30 TMEM130 PPARGC1B TNFAIP3 TMEM100 HBM ENPEP CEP57L1 SAT1 ATPAF1 APOC1 GRAMD1A COL1A1 RGS2 DDIT3 PCSK1 CCR1 SELL AIM2 CDK1 SPRTN CCDC74A L1CAM NNMT PIWIL2 HLA-DPA1 KNSTRN OLFM1 MTF1 CYYR1 CXCL3 CPA3 ACTRT3 PLEK GADD45B CCNB2 PDE4A TNFSF15 HS3ST1 CGRRF1 TSPAN2 SCG3 RHEX GZMB GRAP CD74 RCSD1 NCR3 NKX2-3 COL3A1 MS4A4A FAM228B BIRC3 HSPG2 GLI4 NTF3 GALNT6 IGLL5 NEUROD6 NSG2 TMPRSS2 DNASE1L3 CLDN6 C8orf76 PTGR1 P2RY13 ARHGAP6 PPM1L CCDC3 CAVIN2 ITLN1 PECR SELE IFI27 KRT18 EFNA1 RPS23 TBC1D16 AIF1 FCMR PTN IGFBP7 NCOA7 EEF1A1 NOTCH4 C7 KLRG1 CNN1 IGFBP4 HHIP FPR3 SLC48A1 ZNF34 NKRF TCIM DLGAP5 TRIB1 MAP3K4 CRMP1 NEUROD1 RFT1 THEMIS2 SLC7A7 ERG CEP250 DEFA5 ADGRG3 DPP4 MAPT NOTCH3 ACKR1 SKIL SPAG5 PRSS57 CREB3L3 ITGB7 PIGR LTBP2 PPP1R14D KIF5C PACSIN3 COX4I2 FAM217B MND1 CLDN2 POU2F1 SAMSN1 PEDS1 NT5DC4 LGMN PCGF6 SMIM24 MOXD1 TNKS2 KITLG BATF DYRK1B HYLS1 GPX2 VIP HACD1 PLA2G2D HMBOX1 HEY1 TUBA1C MCAM ZMYM5 DNAJC28 GNG4 CD27 ANXA1 ZNF33B HBG1 ZNF260 TSPO APOA4 LGALS3 TFF1 RPS3 MS4A1 BOP1 CCL8 ABCC1 LIX1 MT-ND1 LY96 LYVE1 SERF2 TPSB2 TFF3 RBP7 RHOJ CRYAB DMBT1 GPR42 SPON1 PEX10 TPH1 RNASE2 MAP3K14 NPTX2 PRSS2 RERGL DES SNCA MAFF MIA CYP1B1 MAP2 TRIL SERPINE1 SNCG MADCAM1 UBB NCOA3 SPINK2 NCF4 CLN8 UBE2T SCN3B LAMP3 FBXL12 HMGN5 MISO1 BICDL1 NLGN4X SOBP PDCD11 SCG5 C1QA ACTA2 PTMA GDA HSPD1 UHRF1 RACGAP1 DCN CD34 RPL7 TNFSF10 CCNA1 RHOH RAB3C CD163 PPP1R15A RGS1 MYCT1 LAD1 SST GIP RAB42 SPARC ABCG8 CD209 LCK CTSW PLCD3 HAAO COXFA4L3 RNF217 CUBN NPTXR TESK1 NCAM1 IFNG CD86 CENPH LSM14B S100A12 GPR82 DCLK1 TYW1B RASSF6 HAMP SULT1A1 GPR137C TMEM158 HSPB1 PPP4R3B BAALC PALM HEATR5B UBP1 SLC15A1 GGTA1 REG4 SH3TC1 KIF16B FFAR3 KLRF1 SRGN VSIG10L SPC25 SCARF1 ELAVL4 GMIP CMBL ADAMTS1 TMEM253 DLK1 MT-CYB ENC1 SFRP4 CLEC2B FABP1 HSPB8 PNMA1 LTA SMAP1 MUC2 S100A4 H4C3 CCL19 PABIR3 CLDN5 LHFPL6 CD48 SCG2 CRABP1 SULF1 IL2 DNAJC5 MNDA NT5DC2 ABCC8 RNASE1 GNAO1 TUBB2A KRT17 CD244 ETV2 RPLP0 BDKRB1 TRIB2 PIP4P2 GPX3 GUCY1A2 RNF144B CALCB SMC4 TSPAN17 MYO7A TSPAN1 FTL COL4A2 NBL1 DDX21 MT1A KRABD5 OTUD3 RND1 C1QTNF3 PLAU STAC3 LRRN4CL MCEMP1 HEY2 COTL1 RCAN1 RET FAM167B MAP1A SHPRH TPX2 ITM2A HLA-DRB5 PDS5B PFN1 PRSS35 TMEM170A MT-ND4 PRPH VCAN DNAJC12 MYLK MMP9 PTGS2 NUDT7 RPL15 RUNX1T1 HMGXB3 RGCC FGA HTR3A BASP1 SPIB DNA2 MT-CO3 OLFM4 MTFP1 FADS1 PLAUR HLA-DMB GBP1 GATA2 MPZ PCDHB16 GBP5 MT1E RRM2 INS NCOR2 GMFG CXCL9 GPR20 LNX2 PI4K2A FOXK2 RPS27 IGFBP6 RPL13A HTRA3 TMOD1 CLCA1 TTC39B CD52 PRTN3 SBF1 CLEC2D CD40 S100B GPR161 LCT KLRC1 EDIL3 PKMYT1 P2RY11 ACOX3 IL32 PDE4C PTPN7 MCOLN1 PPT1 FKRP CA4 MLLT11 SLC6A19 RAD51AP1 ETV1 GRAP2 IDO1 STMN4 GCLM ZNF136 RAPGEFL1 ZKSCAN2 BEST4 PIK3R6 RAMP2 CRYZ RNF130 PLCE1 HEPACAM2 GZMK GJA4 PTGDS RPL10 CRYBA2 MARCKSL1 IGSF6 NPAS3 ARC TMSB4X FCN1 LAMB3 MYO9A ERP27 GPR146 SLC10A3 GCSAM EGFL7 PGF ACE HECTD1 SPOCK2 HLA-DMA SGK2 LAMP5 LRRC66 CDC23 OLFML2A SPOCK3 REEP1 GPC3 ALCAM TM6SF1 AOC1 MTPAP PSMC3IP TMEM71 EPHA2 MRE11 TM4SF5 ESAM SLC4A1 RCOR1 REG3G PCP4 TICAM1 FBP1 MCTP1 MT-ATP6 EPAS1 APOA2 HLA-DOB ADAMTS9 MAPRE3 CRYL1 RNF208 LTB FOXC2 GINS1 VEGFC IPO9 FCER1G RNF175 TEAD2 KRTCAP3 PLAC9 DRAM1 PRPF8 CDK14 CCDC80 SYN1 TEFM BMPER PKIA RAB25 IL7R STMN2 ITGB2 MT-CO1 MT2A LPAR6 SLAMF7 CHL1 ANGPT1 UBE2H SOX17 IL2RA ZNF331 DAPP1 ATP6V1G2 PLK1 SCGN GCG NRP2 C16orf54 PTPRZ1 SERPINF1 SCN7A VAMP5 REN ROM1 BCL2A1 EML5 FABP5 FBXL16 CHRNA3 BST1 CLASP2 RCAN3 BEX5 CD24 NDUFAF5 SOX7 ZNF154 FZR1

Column: CTM2-13-e1310-s002.xlsx-Thyroid-Unnamed_7
Caption: Supporting Information  Click here for additional data file
Genes (1255): VPREB3 IL23A PSMB8 NOTCH1 TMEM255B PLD4 GSTP1 CSF2RB ANPEP CXCL2 NKG7 TCIM CCDC88C MS4A1 KCNE3 TGFBR2 GZMH LTB CX3CR1 MAP3K7CL TIGIT GMNN SLC5A5 TNFAIP3 IL4I1 FCER1A DDI2 MMRN2 HCST MT2A CD53 IL7R NCAPH EGLN3 GZMK HLA-DRA CGA GAPDH SYTL2 THSD1 RGL4 ITGA7 COL14A1 SELE VCAN NOTCH3 PTGIR TM4SF18 ZNF583 AGR3 SERPINB2 SLC40A1 LRRC32 PTPN2 CNRIP1 PLCXD1 TMEM106A MAP3K8 IFI16 RGS1 FAM13C ETS2 SIRPB1 TYROBP CA3 SGK1 NLRP3 HBB MPEG1 HLA-DQA1 BICRAL IFI6 EREG RASSF2 SLC2A6 FXYD6 C1QC CD109 IRF1 TNFRSF10C ENG ZNF331 CAMP JPT1 FBXO27 TAGLN2 LTBP1 TNIP3 HLA-DQA2 IFIT2 C1orf54 KLF4 HEATR3 PLA2G2A ANLN PSMA5 PPP1R14A COX19 CYTL1 CSF2RA LST1 HAMP TROAP HEMGN BATF RAPGEF5 POSTN CKAP2L RSPH1 GCSAM NUAK1 A2M HMGB2 GJA4 RASSF3 SH2B3 CCL20 CD68 IL2RG IGF1 CAVIN2 FN1 HDC CTLA4 FADS1 FOXM1 PRCD ZFHX3 ACTB PRDM5 FBLIM1 MID1IP1 SMAD1 DLGAP5 C4orf46 SH3BGRL3 CCN1 PDE2A ZFYVE26 TM4SF1 RPL10 PLEK CXCR3 LCN2 CST6 FGFRL1 FPR3 DUSP1 TPX2 CD247 RPS29 NNMT SYNGR1 MMP9 KNSTRN MAMDC2 AGT CD3D IGFBP4 CLEC14A COL27A1 CTHRC1 CD4 SH2D1A SRP9 MSC PCSK2 SPARCL1 MYL4 CYBB SPP1 ISLR APLNR FBLN5 PLP1 IER3 VNN2 APOD TK1 SYP EVA1C CCL5 SLCO2B1 CD8A STING1 ADAM15 GINS2 CLEC5A DAB2 PCNA DPT BST2 COL1A2 SCG3 PSRC1 MRC2 CCNA2 SFTPB AKAP12 COL5A2 ERG COL6A3 GAS7 NTF3 RRAD CLEC2D HSPB6 GPC3 GPR183 TSPAN7 TACSTD2 DOCK2 PLXNA2 ADAMTS2 PRTN3 HEY1 ZNF516 RIN1 C21orf58 TNFSF10 TRMT10A BHLHE41 ELOVL2 PLVAP XCL2 SLC6A6 ZYX PTPRC RAMP2 KLF1 LTA S100A11 PCSK7 CH25H FNTA CD300LG GPR65 AKR1C2 LGALS2 CDK1 EID2 EDN1 ARL5B TRAT1 HLA-B ARSB HAPLN3 OSM LAPTM4B CD69 PKD1L1 CTSB FCGR3A BUB1B BCHE THBS1 RHEX CD74 COL18A1 ESAM SLC11A1 SULF1 RPL13 ASGR2 CLEC7A SAPCD2 HBA1 PI15 PTGDS NPNT LYN IFIT1 RPS3A PLCB2 CALCRL EPAS1 RPL31 CCN2 H3C10 TMSB4X FYB1 ABHD6 LPL SPRY2 TMEM67 IL3RA MS4A4A TNFSF13B TXN ZNF672 NADK AGAP3 CENPM C1QTNF3 DMPK SLAMF1 GNA15 MRTO4 SHANK3 MEOX1 TSPAN32 ARHGDIB NKX6-1 TPSB2 HCK COL6A2 GFOD2 UCHL1 SLCO2A1 IDO1 CETP LAT2 S100P EOLA2 SETDB2 CDC6 VWF FABP4 IRF8 CDH5 CXCL10 NTRK3 LYNX1 CPA3 GYPA CENPF SRPX IGFBP7 BTLA IL7 RETN TUBA1B TMTC1 CXCL8 FBLN2 TREM2 PTH HSPG2 ITGB4 RPL21 KIAA0753 CLEC2B NFE2 PRSS23 MEST SLC25A5 PCOLCE RELN PLAUR CD48 IFNG PFKFB3 TCEAL7 ADAMTS9 FCN3 ICAM4 MT-CYB PBK MT1E ANXA1 NPPC MCM5 AZU1 MNDA CTSG JRK SIAH2 KLRB1 MSLN GPR34 MT-ND2 NCF1 COL9A1 ZBED3 MMP2 CCDC62 SAMSN1 CUX1 PCLAF PRR29 QPCT ADAM33 UBE2V1 NHERF2 SOX7 XAF1 ZCCHC12 TNFAIP6 CYTIP GAS1 FFAR2 MECOM AQP3 CSTA PLK1 RNASE1 KLF2 KLF6 PTX3 IGFBP2 GAP43 CD86 SEMA4C GMPR TFPI2 SERPING1 LZTR1 HHIP IFI27 THRSP HYCC1 FCGR2B SMC4 CIPC SNAI1 ACTA2 SEMA5B IKZF2 GZMB HMOX1 TSHZ2 RAMP3 S100B SYNPO IFI44L CR1 PRDM2 NUSAP1 TYMP NMU P2RY14 CD40LG EVI2B IL33 TGFBI NTS GPX3 FLT1 TUBB2B LILRB2 HRH2 EGR1 SPAG5 STAB2 PRCP CD34 FCGR2A IL10 CCDC74A THBD AURKA RGS5 N4BP3 HCLS1 LRG1 CCL21 HBZ B3GNT5 RPS27 VSIG4 ASPN TGFBR3 GATA2 MYH11 CILK1 TPSAB1 SGCE IL6ST PTGER4 JAM2 BRCA1 ROBO4 HPGD FADS2 ZNF212 ACE MMP12 TPM2 C11orf96 SBSPON FTL LILRB3 HBM ORC6 HBD PGA5 C2CD4B CHI3L2 SCIMP TMEM170B OLR1 IL1RN TAGLN ICAM1 DKK2 LHFPL6 HLA-C FRMD4A ADGRE5 THY1 PECAM1 PDE4A H4C3 PTMA ACTG2 PROS1 COTL1 FPR2 IGF2 CLU RAB11FIP5 CCR7 TFPI SEC24D KLRC1 DYNLT5 RPLP1 ZBTB16 PLPP1 FCER1G SERPINE1 TNNT3 STXBP5 NAMPT TNF RAPGEF6 SCIN SMOC2 CDH23 HMGB3 HLA-DPB1 MCEMP1 THSD4 ICAM2 CXCL14 HTRA3 RIGI COL3A1 HCAR3 WASF1 PLBD1 EXOSC5 GYPC SRGAP2B CHGA LAIR2 LRRN1 AQP1 RUNX1 SERPINF1 C1QA SRGN RSAD2 ECSCR TMEM100 LMNB1 CXCL3 TG MXD1 SLC1A5 NALF1 BLVRB S100A8 IL1R2 PLXND1 RPL15 SELL FGL2 PLTP CD3G STC1 CCL8 LTBP4 NUF2 WWTR1 H3-3B FAM241A C9 CTSK COX7A1 MAD2L1 EMCN CST3 LAMA4 PDGFRA IFITM2 SNCA CA2 CD7 SOCS3 OSMR RHAG CHRDL1 ACSM3 CD200R1 CCNE2 GYPE M1AP SAMHD1 LCP1 ARL4C PTTG1 RGS10 TSPAN2 APOBEC3G PLAC9 TMEM176B KCNK6 CREB3L1 HLA-F TFF1 DUT SEMA3C C1QB HSPA6 DNAJC12 IRF7 LAMB1 SOX18 FGFR1 SDS CTSS TIFAB OLFML1 TLR10 CCNB1 DCN ACOT7 PRSS57 UNC5B EBF2 MX1 COXFA4L3 AIDA CDKN3 CKS1B CCDC3 RPS14 ALDH1A2 FOLR2 NRP1 SHE SFRP2 HCAR2 C7 EMP1 SELENOP RRM2 MT-CO2 GBP1 TNFRSF10D CST7 FRZB ENPP5 FABP5 CSF2 BASP1 OGN PLAC8 HAVCR2 PCDH17 RARRES2 STIL GPR171 GBP4 CXCL12 RGS19 SMG5 HLA-DMA CSF3R ADGRF5 ACKR3 C1QTNF1 SSX1 FCGR3B GIMAP6 SEMA3A RHOB CDC20 FLNA H2AZ2 TBXAS1 CSF1R MT-CO3 KPNA2 CYP1B1 CDC45 HSPA1A CLIC5 FGF12 TIMP1 CA4 NR4A2 PADI4 APOE LGALS3 IL1B IL12RB1 TRIB3 DUSP4 KLRD1 DUSP23 SCGB2A1 JAML HDHD3 CLDN5 PSMB9 CYYR1 CORO1A ALAS2 TRAPPC6B CXCL9 AKR1C1 NCF2 AQP9 CD300E IL1A PXDN MASP1 WHRN IL16 RIPOR2 PNMA8A CD83 HIC1 MGLL IFITM3 CCL3 SOX17 ASF1B ALOX5AP MEOX2 CAPN6 CITED1 DTL PASK CCRL2 NR4A3 INSIG1 ETS1 IL4R TGM2 SLC16A10 DNASE1L3 PLXDC1 TMEM119 HLA-DPA1 HSD17B14 CIC DUSP2 WDFY4 PLAT MAP7 LRRC17 TNFRSF11B HLA-DMB CTSW CHMP4A EDNRB CREM TAP1 PLCG2 FAM20A RAD51AP1 UBE2C F10 LYVE1 ABCA1 CTC1 ADGRL4 EZH2 SLC15A2 GCA IFITM1 CD36 MROH8 PTPRB NIBAN3 PPP1R9A IGFBP6 G0S2 IL2RB CCK PILRA PREX2 GIMAP7 CENPU KDR GREM1 CD37 CLEC10A RPS19 SPOCK3 PALMD NQO1 UNC13C BGN RASSF5 TUBA1A NCOR2 TNFAIP2 FBLN1 SLC18A2 PPARG SERPINE2 RNF224 SLC1A4 UGCG SPINK2 AGO3 ODAM STMN1 GNE IL18RAP DIPK2B ACSL1 C1QTNF2 KCTD12 CD96 VMO1 BHLHE40 GPRIN3 LY9 GATA1 UBE2T LGMN HPGDS RPS6 SH2D2A RUBCNL IDH2 TMSB15A AHSP CD38 SIT1 GASK1B COCH VSTM4 EMP3 HBG1 S100A10 GDF10 FCAR FXYD5 CADM3 SERPINA1 DOC2B TMEM88 CFH EPB41L2 S100A4 SERPINB1 SEC11C SLC26A7 CDKN1A RFC3 SCML4 APOLD1 RPS27A CD14 ZWINT NOTCH4 FCGR1A TRAF3IP3 DGAT2 TYMS SLC4A1 LAPTM5 SPATA13 CD2 BORA PODXL NOSTRIN TUBB SIX4 IL6 INHBA CPVL TAMALIN THBS3 TLL1 CD244 SLC26A4 C17orf67 POLR1F GPR160 SFRP1 CLDN1 COXFA4L2 NDRG1 TIMP2 RGS2 HMBS EGFL6 LTF MCTP1 ESPL1 ZC3H7A SEMA3G DEFA3 FOS ADAMTS4 ARHGEF17 SPHK1 CD55 MPO HJURP VDR ABCA8 FGFR2 MZB1 GLT8D2 MMP19 OSBPL10 CSF3 TCF4 ADIRF CCL4L2 IGSF10 ARFGEF1 ZFP36 DOCK6 PRC1 EEF1A1 COL5A1 DNAJB1 GMFG TCN1 TFF3 CXCL11 TNFRSF12A SLC25A19 PIGN TSPAN8 CXCL1 CRISPLD1 PLA1A TMSB10 FGF7 PTGS2 FSCN1 MT-ND4 MYLK ADAMTS1 CAPSL ADGRG6 ACKR1 IGLL1 CFD MT-CO1 PROCR IFI30 HMGA1 CALML6 COL12A1 ALPL HSPA1B SLC25A37 PHF19 GNAI2 SH2D1B APOC1 RNF168 B2M PELI1 RPL34 MRC1 C11orf65 NR4A1 SVEP1 IFIT3 ABI3 LRATD1 SPOCK2 SEMA5A FBN1 ANGPT2 MCM4 RHCE INPP5D LPAR5 MXD3 MAST4 NEDD9 TIPE1 OLFML2B SFRP4 SKAP2 OMD PTN HBA2 CD3E ITGB2 TRAF1 ARL6IP1 PROX1 ENPP2 CLEC9A CD163 MYCN CCNA1 IGFBP5 GPT2 DHX37 ARHGEF6 AHSA1 DIO2 HYAL2 CCNB2 BCL6B TPPP3 VWCE ZNF354C MYL9 VCAM1 ARHGEF26 GFI1B MTFP1 SELP CDCA3 CRISPLD2 SLC22A3 LILRA5 LUM MFAP5 PVALB FCN1 CKS2 MTHFD2 CCL19 CRYBG3 C1R CENPW GPA33 GNG11 SOSTDC1 C5AR1 SLC2A3 MPRIP HMMR BCL2A1 SIRPG ELK3 CCL2 ACP5 SOD2 IRF5 THBS2 OGFRL1 CD300A DOP1B MT-ATP6 CLEC4E LRP1 PCOLCE2 ITM2A OLFML3 DLK1 CTSL LGALS1 NCOA7 C3AR1 HLA-DOB APAF1 STOM PLAGL1 CD93 PTAFR CALCA SLAMF7 AOAH LIMD2 KYNU ACTN1 ALOX5 TLR2 S100A12 LRBA LY96 MT1F RPL7 RPS18 H1-0 CCL3L3 ENPEP GPR146 LRRN3 GPR18 CCNJ CXCR4 SLAMF8 ADCY7 EGFL7 RAN PAQR7 PRSS35 COL4A2 FGR FSTL1 RAC2 HLA-E PRND EBI3 ISG15 EDN3 C3 S100A9 MFAP4 SPIB PMAIP1 CYB5D2 CLC HBG2 ARPC1B TMEM176A FPR1 RANBP1 MKI67 UBB ADAMTSL3 LAIR1 ELN HLA-DQB1 TIE1 CAV1 CD79A BIRC3 S100A2 MAP2K3 LOX IGSF6 ARID5B COL1A1 MGP IL32 SERF2 RNASE6 PROM2 FTH1 STAB1 ADH1B PHLDA1 ELANE MT1X GGH CEP295 MMRN1 RHOH GJA5 CENPN KL LYZ GEM THEMIS FAM178B AREG IL33R WARS1 NEFH RNASE2 ADAP2 TNFRSF1B PI16 COL4A1 IGFBP3 DCLRE1B DLL4 CNKSR3 C1QTNF12 FUZ COL15A1 DKK3 NID1 PGLYRP1 GSN HMGB1 ATG2B DLL1 GNLY INSR KTI12 FAM184A MRGPRF TNFSF8 OAS3 ADAM8 MT1G MS4A6A PAMR1 ADISSP XCL1 SLITRK6 COLEC12 TENM1 CCL4 RCN3 PRDM8 SPARC ADAM28 KIF20A CKAP2 CLDN11 AOC3 LSP1 CD160 ARHGAP25 GPR84 PDGFB CD209 RHOJ F13A1 AIF1 RCAN1 NFKBIA ICOS CD52 MYBL2 EHD4 KIFC1 C1S DEPP1 C1orf162 BIRC5 RACGAP1 JAG1 RGCC SLC9A7 OLFM1 SPC25 NEK9 COL6A1 HLA-DRB1 CRTAM CRABP1 GAS6 PAICS ALKAL2 TSPAN1 CRYAB PLIN2 P2RY13 HLA-DRB5 MS4A7 CFP CPOX CD79B TOP2A GPR35 ANXA3 FEZ1 PLAU GBP2 SPTA1 GZMA CCDC80

Column: CTM2-13-e1310-s002.xlsx-Testis-Unnamed_7
Caption: Supporting Information  Click here for additional data file
Genes (1221): PLXNC1 XRCC3 RALGDS SOX9 PGK1 RECQL5 EGR4 ACOT13 BRAP ZNRF3 ENG BAZ2B LGALS9 H2AZ1 ZNF8 CD24 SELENOM ITIH5 TMEM220 PRLR CD36 SNRPA1 C11orf24 IPO11 NTNG2 PI15 RAB17 GSDME RPL23A TNFSF12 CXCL2 AMH TNFAIP8 SKA3 S100A6 ITLN1 LPP ALAS1 AP5Z1 ALKAL2 G0S2 TLR3 KPNA2 SMPDL3B GDPD5 BUB1B CD34 HMGB2 SYTL4 SPIRE1 ABCB9 CLU ZNF484 RPS13 IGFBP3 CAV2 TAGLN CBX7 ITGA5 MT-ND3 SERPINA5 CFAP221 RPS23 HSD3B2 VEGFC FBRSL1 HOXA7 TGFB1I1 KRT18 ITPRIPL2 CCDC125 SLITRK4 TNFSF10 CADPS2 NPL PABIR3 MCM10 NPNT MAPK9 EGFL6 RGCC RTL9 GJA1 PPP1R14B ACTG2 RUVBL1 CAVIN2 KIAA1671 UTF1 PDPN CKB ITIH3 ZNRF2 POMZP3 PODXL EMP1 DNASE1L1 ANKFY1 ZNF551 FBXO43 RMND1 CNN1 ITPR1 NOX4 DLC1 RPL10 PPM1N MT-ND1 CSRP2 FBLN5 BCAS4 TRIM47 DDX25 ZNF324B MTUS2 GATA6 AKAP6 APOE GEM NALF1 ARHGEF1 SPINK2 HPGD GBP2 GSTA1 BHLHE41 CLDND2 ZZEF1 RPS14 SLCO2A1 PLA2G4C MTSS1 GTF2I HBA2 PRSS23 TRIM50 PODN FOXC1 LTBP2 MT-CO2 HRH1 CRLS1 DUSP1 LYST CPXM1 CMTM4 MTFP1 C1QB SELL EGR3 L3MBTL3 OBSCN UBE2C TFPI2 RPS16 IER3 CENPF DUSP6 SOX15 RNF208 S1PR3 SNAPC4 ZNF367 CENPW RPL27A AQP2 DCAF12 RIMS4 TNNT3 HOXA4 HSPB6 STRADB RAN RCBTB1 MED18 COX4I2 PIK3R3 S100A16 TMEM88 EDRF1 CCL4 FTL DEPP1 SEC63 C21orf58 SHE ITM2A APOL3 SLC7A4 CLDN11 HOPX SYT2 ARHGEF37 MYL9 DHCR24 TM4SF18 ABCG2 ZNF283 SLC22A3 CPM PLP1 KIF7 LRRC73 DCAF13 MYO6 RABL2A CLDN10 CRABP1 SNCG FAM20B STK32C STOML3 TNFSF13B TAB3 TNC DOCK4 PTN RPL7 RMP64 COL1A1 LCMT1 CD48 ID2 PPP1R3D KAT7 PTPN4 TIE1 SOX17 TGM2 HTR2B CORO2A TTL ILDR2 ATP23 BANK1 GIMAP2 DPYSL3 NTS RPS6 HOXB7 CMTR1 HELLS GREB1 DAPK3 BCL6B CYP11A1 ABCA6 CTSV AADAT WDPCP BRI3BP FBXL22 DYNLT2B IGFBP6 SLITRK5 PHKA2 PIP5K1B TRAPPC10 SMC4 TMEM132C CPSF4 LOXL4 MEOX1 SLC7A5 WDR46 RARS1 HSD17B6 CIMAP3 CLIC3 MAD2L1 MND1 PTTG1 SPRY2 LLGL2 ZNF385B AFAP1L1 TYMP DYNLRB2 TCF21 CTRB1 HLA-DMA PPHLN1 RHOBTB2 FGL2 NMU NRCAM EYA2 HS3ST1 LOXL2 STAR PNCK SCD NXN HMGCS1 NCAM1 EXOC3 G6PD NDUFAB1 CAPN6 AQP1 KIF22 OLFM1 LGALS3 MGP RPS25 PCSK7 FOXO4 CAMTA2 MED25 ACKR3 CCDC137 SPAG5 NANOG PHYHIPL HLA-F MBD6 C1orf162 SPEF2 AGTR1 TFPI BASP1 FAM236A POSTN HLA-DRB1 C16orf46 RPS27 ELN ASPN SCIN TOP2A RABIF SLCO2B1 BTBD1 DAZL TJP1 IFITM1 C1orf54 BBS2 RPL32 PROSER1 TWIST2 SLC66A3 FRMD6 ETFDH TDP1 SOX5 INSL3 MYH11 DGCR8 NR4A2 RAMP2 ESM1 CH25H KRT8 ORC6 MXD3 CHGB FHDC1 MMRN1 GNG11 FOS EPHX1 SAPCD2 MAOB ZBTB1 NAALADL1 FATE1 HBG2 MANEAL GAS7 BOD1 RPL13 A2M RNASET2 RGS5 CHPF RERGL RRP12 ZNF536 RDH10 OLFML2B CD9 LEFTY1 LIMD2 IFT25 IL32 SGSH B4GALT6 IFI27 CCDC88C ZBTB39 HIGD1B ABCA2 ATP1B1 GRK3 REEP6 ZNF337 HTATIP2 TPM2 MMP7 GAS2L3 CD14 TRIM14 PKDCC HSD17B3 TFF3 ACACA CREM ADIRF TGFBR1 CKLF ECSCR VCAM1 TIMP3 CCL4L2 CTSS TYK2 SPA17 ELK3 FILIP1L GRAMD1B CD93 ARB2A ID1 PAMR1 ANAPC2 RPL30 SERPINI1 AAMDC RARRES1 CTSB MT-CYB ARL6IP1 ALPL TMEM100 PLTP PTGES PTP4A3 MMD COPA ERP29 RPS6KC1 CDK1 CRIP2 PSME4 PBK ERCC4 ERBB3 STIL CYP4X1 ACSS2 ABHD12 SRY ARC HLTF IGFBP7 TPP1 RPL11 MPZL3 LRRC23 RPS18 PGRMC1 APOLD1 PRR15 CXCL16 NLRX1 TSTD3P SLC16A4 DNAJC24 DHRSX KNSTRN TIPARP GDPD3 COL3A1 PIK3AP1 RPL37 TIMELESS SLC8A1 CCM2L FGF18 ZNF773 ABHD3 MAP3K7CL SHC4 SCRG1 KIAA1210 PIERCE2 CCBE1 DIRAS1 APOC1 ST6GALNAC3 TUBB2A MT1F MT-ND4 RPL31 PALM HEATR6 CALB2 DHFR2 SMAD9 ARMCX5-GPRASP2 RRP1 CTSH SMOC2 RACGAP1 MCM2 EBP CLDN5 PKP4 CYGB DIPK2B FAM171A1 NPR3 MAP2K6 ASPM SPARC MYCT1 MAP7D3 ANKMY2 TSTD1 HLA-DQB1 CLEC4M SPARCL1 SLC16A3 MS4A6A ABRACL ADRA2C MIMS2 PROK1 MMP15 MPC2 RTKN2 NPY2R GINS1 GRM7 DLAT COL15A1 ROBO4 RBM47 NRXN3 ACYP1 INHBB GMFG AMMECR1 APOOL CFAP276 SACK1D FN1 CCNT1 SPRY1 GPX1 TRIM56 NPTX2 COL1A2 MYL7 H3-3B GPSM1 VWF DLK1 FBLN2 RPL37A C3orf62 TTYH1 TENT5C PLPP3 ESPNL FRS2 H2AX IGFBP5 SAT1 KRT17 VAMP8 SPOCK3 LINGO1 RPLP1 ST3GAL3 TYROBP RPS19 LDLR SH3GL2 COXFA4L2 BRPF1 PLXNA2 RASIP1 NFKBIA TAF3 SULT1E1 GRB2 RGS10 WIPF3 REG3G GMNN ANLN PLK4 SOX7 TMSB4X MST1 ARID3B RPL21 SCARB1 SBSPON APOD CEP104 ESAM CCL21 HELZ2 CERK ACKR1 ITGA9 ATP2B4 HLA-DRB5 CCNB2 CYP17A1 PROCR DEPDC1 GPKOW PRELP TEX30 SLC37A4 FRZB B2M ARID4A ST6GAL1 ZNF844 ISG15 S100B ERG SPG7 LFNG GPR85 CAV1 RPS6KA2 BEX5 DNAJC9 IRS1 RPL5 MYLK FOCAD HSPA2 TBC1D23 LUM RAMP3 PLBD1 RPL9 ACAT2 RBBP6 CCL2 RPS29 DEPDC7 FSTL1 KIF13B PLA2G2C RPL15 AOC3 DIPK1A PTRH1 FABP4 SHISA6 S100A9 NXF3 TRAF5 EDN1 TCF19 TIMM17B NFKBIZ SLC25A12 FAM111A HLX EHD4 DIAPH3 PRKDC DHCR7 MT-ND2 SEMA7A HNRNPA1 NFKBIB MT-CO3 KLF2 ACSM3 SDE2 STON1 KIF11 ADRA2A MIGA2 NUDT4 PRPS2 ATP8A2 PRCP LYPD1 PLAU ATP8B1 CENPK SETD5 CFH AIF1 PCSK1N APLN ADGRG1 SH3GL3 LCMT2 AHNAK MET THY1 NET1 GLRX APBA3 DIXDC1 SCGB2A1 NRXN1 TMEFF2 B3GLCT CCSAP ARPC1B PDZD8 NUSAP1 RHOU GATM HUS1 ANGPT2 REEP2 SPP1 MECOM ZBTB8A HEMK1 INKA1 CILP MVD SLC14A1 TASOR2 PCNA KIF20A TLR4 MSTO1 SPRR2F MGST1 BUB1 MLH1 PTPRB SAMD13 HMGA1 KIF21A CCDC17 METAP1 C7 LRRC32 MT2A FOXM1 IL33 IRF8 LYVE1 HLA-DRA FITM1 PCDH1 CKS1B ERMP1 RCCD1 QPCT MICAL2 TMEM37 CXCR4 MT-CO1 RAB15 KIF15 FCER1G TPT1 ADGRL4 GBP1 MT3 GPRC5B CD53 EFS MAP3K15 TUBB4B GJA5 SULT1A1 TXNL4B KCNT1 FYCO1 FUT9 PSMD11 WFDC1 PIGL IFT140 RPS3A S1PR1 RPS15A RPL13A OSBPL6 TCIM RBP7 HLA-E PLAUR ANXA2 ZHX3 ZNF558 LRRFIP1 NIBAN2 AIFM1 MIEF1 GPC3 HMGCS2 FIBCD1 BRICD5 SLC18A2 ARL8B COL2A1 KLC4 CCNE2 IGFBP2 MIPEP SFRP1 GABRE ENTPD6 RPL39 ZWINT TSPAN12 PLVAP ADCY9 APAF1 FADS1 RPS3 JRK AKNA HBEGF HAUS7 KIF9 CEP162 COLEC11 KCNS3 RPS15 PCDH17 CDC40 CST3 HLA-DPB1 PIMREG TBKBP1 MT-ATP6 MCF2 ALOX5AP CENPV ACTA2 CYB5D2 RPS27A TMSB10 UBE2F COLGALT2 PCDH10 FBXW8 GPM6A NOL9 LMNB1 ZNF691 WEE1 SCUBE1 TXN HYLS1 NDRG4 GLA GLIPR1L2 JUP SLC40A1 SNED1 TSACC RPL36 PELI2 CHST1 CLEC14A EEF1A1 DAB2 SOX6 GPR37 KLHL5 DRC3 UBE2S PRND CDH1 RGS16 HBA1 RPL23 KIF23 SRGN TK1 TMX4 MYBPC3 EID2 HTRA1 PECAM1 MRAS SAMHD1 KRT19 MNDA TM7SF2 VEGFA IL17B HLA-DPA1 ZNF576 RPS6KA4 RSPO3 TACSTD2 S100A13 AEBP2 AMIGO2 UBE2T TMEM176B FTH1 SOX18 TOR1A OLFML3 INHA TPPP3 DOCK10 MAL2 MGLL EMX2 IFI16 RASGRP3 SULF1 HMGN2 SGO1 PAGE4 S100A4 MFSD2A NKX3-1 FDX1 TRIML2 FBXO22 STC1 PSTPIP1 HSPA6 LHX9 MROH8 BPNT1 FDPS TLL1 GJA4 STXBP3 TSPAN18 ARHGDIB ATAD2 CD74 TGFBR2 TACC3 PIERCE1 DNAJC16 ECT2 NME5 PGF HHIP EMCN MSMO1 PTPRD MBNL3 SCRN3 INHBA LTBP4 RASD1 SELE PDE5A ADGRG2 GIPC2 PTGDS HLA-C CPVL CCDC146 TSPO CTBP2 TARS3 XAF1 MGARP SDF2L1 DEPDC1B KCNA5 HJURP IDI1 TNNI3 EPHA2 TUBA4A COL8A2 HSPG2 APLNR HMMR RIMS3 ADAM12 COTL1 IFI44 ACSL4 FAM234B ATP13A1 DCLK2 CAVIN1 PSME2 AP4M1 FSTL3 LY6H CD83 PRNP FANCI ZNF449 SLC51A STK17A KIF2C GNG7 SELP CTSZ CRHBP DLGAP5 DPEP1 CELF2 OSCP1 CCNB1 DLL4 QRFPR PPIF B4GALNT4 PDLIM4 CYSTM1 CDH2 ST8SIA4 GSTA2 CKAP2L SPOCK2 CFAP210 SPMIP6 ASPNAT CBLN2 S100A11 EOLA1 FZD5 SOD2 CKAP2 MKI67 SUSD1 EFCAB11 TP53I11 MOV10 GGT5 UCP2 TPM1 SFRP2 MORN2 RPL35A PPP1R16B FBXO36 ZNF700 PDLIM3 ZNF526 LPAR6 MOSPD1 EDNRA RPS8 TUBA1C JAG1 TGFBI PAQR5 STAB1 DIRAS3 MS4A4A RPLP2 ATP1B3 CYB5R4 PLN ATP1A2 BCL2A1 SWSAP1 RPLP0 ZNF362 HMGB3 CYB5A GPC1 GPAA1 SLC16A9 EGFL7 HRH2 RBM11 TYMS CITED1 KCNK3 PLAT PTPRE NNAT TCEAL6 MRAP ARL15 HMGN5 STK24 TBX18 NANOS3 ID3 MKNK1 MMRN2 KIFC1 TPX2 ECM1 RPL34 REEP1 GPIHBP1 THBD TM4SF1 GPRC5A DAGLA CAPN12 AURKB MCAM BTAF1 S100A8 LNX2 CTHRC1 MATN2 CALCRL E2F1 TBX3 C6orf141 TUBGCP4 CCNA2 ARHGAP42 GFRA1 MRO SMCHD1 RBP1 B3GALT2 TTK PCP4 LXN PLK1 SFRP4 MAMLD1 LY96 IQCB1 MRC1 NUDT11 TENM4 RPS11 LPIN1 GDF3 TBC1D31 NUF2 BIRC5 POLE SORCS3 CCAR2 TTF2 CDKN3 SH3BGRL3 CDKN1A CNRIP1 LYZ STX11 CHCHD7 OARD1 HBB MT1E FRY TEK TRIB1 NMNAT3 SPON2 CENPA SNRPG LGALSL PRDM1 ST6GALNAC1 TRPC5OS EPB41L4A ADAMTSL3 SDC4 PHF24 CHUK CNIH4 CDC20 HMGCR MBOAT7 RRM2 IGSF3 FRMPD1 EFNB2 ZNF442 TSPAN4 APBB1 HLA-B ETS2 SIL1 CENPH ADM CKS2 PUDP CTH UBE4A FABP3 SMOC1 MAPRE3 FANCD2 CHIC1 CFLAR AGTR2 SCRIB CCN2 LCP1 PDGFC CYBB MYB EPCAM ANXA1 TOM1L1 ZNF175 MAP7 MALT1 LARP1 ARHGEF39 REL PCLAF TMEM123 DSP LMO2 C19orf18 COL6A3 CDH5 NIBAN1 CILK1 PLIN2 CEP55 SERHL2
